Paper: PMC8815270
Source: Rummagene, which extracts columns of genes from supplementary tables. Genes are given as human symbols even where the study used another organism, and not in the table's order.

Column: v1.xml--Probe_Target
Genes (13): ACTB, AIRE, CCL25, DLL4, EYA1, FOXN1, HLA-DRA, HOXA3, KRT5, KRT8, NANOG, POU5F1, SOX2
